Paper: PMC3057468
Source: Rummagene, which extracts columns of genes from supplementary tables. Genes are given as human symbols even where the study used another organism, and not in the table's order.

Column: v1.xml-Table_1-Gene
Genes (6): APC BMPR1A MLH1 MUTYH SMAD4 STK11

Column: v1.xml-Table_5-Symbol
Genes (12): CYP24A1 GSTM1 GSTT1 HFE IGFBP3 NAT1 NAT2 SELENOP TCF7L2 TGFBR1 TP53 TXNRD1
